Paper: PMC12289921 (part 2 of 13)
Source: Rummagene, which extracts columns of genes from supplementary tables. Genes are given as human symbols even where the study used another organism, and not in the table's order.

Column: 41467_2025_62099_MOESM4_ESM.xlsx-ALV-04-019-01-Gene_Symbol
Genes (1188): DDX23 FASN ACO2 PSMA6 SMARCC2 CSNK2A3 WDR77 CPSF1 RAN PGD PSMC2 ARPC1B SPTBN1 NIFK DHCR24 DUT PFKL COPS4 TUBA1A RPS29 ZMYM2 RTRAF PPT1 SRPK1 PPIH SF3A1 ADSL ARPP19 SRRM1 RPL18A RPS3A HNRNPAB ATP6V1B2 WAS RPS6 RSL1D1 PLRG1 U2SURP SLC3A2 H1-3 PSMA2 RPL36 ARGLU1 PBK COPG1 TRIP13 SSB ZNF207 LYAR HNRNPA0 CNP PRPF3 ZNF22 RPL24 CRKL DDX19B GSR MCM6 EIF4E PAICS HSPBP1 TPD52L2 EEF2 PHF5A MTA1 RPL4 HCLS1 SDHB U2AF1 SF3B1 RPL12 SF1 EIF4H CASP14 CDK1 PPM1G SNRPD1 DNAJC8 GFM1 GDI2 NUMA1 SF3B4 TUBB1 DCTPP1 TOP1 NASP HNRNPDL SCCPDH WDR18 FBL TOMM34 SNRNP200 CAT STMN1 HNRNPC CCAR2 FUBP1 TUFM IKZF1 ALDOA ERCC2 RHOA CSDE1 MCM2 ZBED3 SF3B3 LRRFIP2 SARS1 THOC6 SMC4 MAP4 RPL15 SNRNP70 PCMT1 HNRNPD PRDX6 FABP5 ELOC PRDX3 PRKDC HMGB3 PSMA7 EIF3D SNRNP40 TRIM21 APEX1 APMAP EPRS1 IFI16 NCOA5 NSMCE3 RPL35 DNAJA1 SH3BGRL GNAI3 RPL23A ST13 KHSRP PSMA5 COPS5 GRWD1 ZNF346 WDR5 PYM1 PDIA3 DDX21 DNAJB6 RFC5 PFDN1 MRPL37 PIN4 PFAS MAX PDCD5 ADA ETF1 YBX3 MYH14 NIP7 SMARCE1 PPP2R2A SARNP IGBP1 CCDC86 ANP32A HINT1 HSD17B10 PHB1 GARS1 NOL6 ARPC3 COPS3 MRPS35 NPM1 SMC3 LPXN HPRT1 EDF1 ZCCHC3 PAK2 LRRFIP1 ATP5F1B NAT10 RPL27 YLPM1 NDUFA9 RANBP3 CENPV ACIN1 C1QBP EXOSC6 STK39 PPA2 MACROH2A1 ARPC5 ME2 HSPH1 MRPL55 RPS23 RPL3 NRAS LDHA MRPL43 XPO1 HNRNPR TPM4 NUCLEOLIN OLA1 ADRM1 LLPH EXOSC9 CSTB MRPL58 XRCC5 HNRNPA2B1 HSPA8 RPL37A DKC1 RPS4X FEN1 EXOSC8 BCLAF1 PDHB SDHA PSMD5 RPS28 TRIM28 SERBP1 CLTA SRSF1 GFPT1 PTBP1 APOL2 EEF1E1 SAP18 RPP30 SKIC8 TSLIG3B PCBP1 CIRBP UBAP2L RBMXL2 XRCC6 ACTR2 MCM3 FAM120A GID8 MSN SMARCA5 EXOSC7 MAPRE1 RPS16 VIM NOL7 MRPS18B ACTN4 PDS5B HNRNPF RALY ALYREF PSMB8 UCK2 ANXA6 NUDC RPL13A MYL4 PA2G4 MTDH RARS1 VAT1 F5 PARK7 LDHB DYNC1H1 SLC25A4 CTBP2 STAU1 CORO1A PSMA1 NDUFA7 SRRM2 NIPSNAP1 PSMB9 MRPS10 COX5B ARCN1 LSM8 RPL26 TIMM44 GLUD1 RFC3 SART3 NOSIP GMPPB TUBA1C EIF5B IRF2BP2 FUS ACSL4 DSC1 UCHL5 SAFB2 RPL28 PPM1B YTHDF2 THYN1 NME1 RAP1GDS1 SMARCB1 WTAP USP39 SLTM KARS1 MRPS31 SNU13 TSLIG2 G3BP1 ATP5PD GPI TRMT10C FLNA CBX3 TALDO1 HSPA1L DSP RPSA PPP2R1A EIF4A3 FBLL1 NAP1L1 CCT2 SMC2 DBNL HSPA5 SSRP1 H1-5 ALDH18A1 MED20 CAD DNAJB1 SSBP1 PSMG1 PSMB6 EIF2B3 DECR1 POLD3 SNW1 H2AZ2 PDLIM5 HNRNPA1L2 HAT1 BSG SUCLG1 LARP4 RPL8 SUPT16H MTA2 HNRNPM RPS17 MARS1 GLUD2 RPL10A AHCY RBM28 EXOSC10 TCERG1 CUTC NDUFV1 GLYR1 STOML2 CNBP HCFC1 C8orf33 NOP10 TOP2B TCOF1 CSE1L CTSD FXR1 TUBB4A NSFL1C WDR1 THRAP3 LCP1 YBX1 NMT1 GSPT1 PHB2 GRAP2 PCBP2 MDH2 RAVER1 GTF2F1 IMPDH2 DDX39A PDIA6 VAV1 GNAS TAF15 PRMT1 PTMA UBTF CLPB CLPX HTATSF1 ATP5PO NOP14 SEPTIN7 MCRIP1 H2BC4 PABPN1 ENY2 XPO5 EIF4G2 CLIC1 DYNLL2 NDUFAF2 RBBP4 ACSL3 SRSF6 DLST SNRPF RBM15 TKT CBX5 MSH6 HSPA6 RTF2 CTNNBL1 NOP16 GANAB SNRPD3 ACTG1 SLC25A6 HMGN5 SYNJ2 PELO XRN2 GMPS NOP56 RPS14 ANXA5 CCT8 EVL ARHGEF2 EIF1AY RPS21 NUP155 CALM2 VDAC1 VBP1 CCT3 DDX5 PRRC2C RO60 GLO1 EIF3CL NTPCR SNRPB RPS3 DDX39B POTEE DDX3X POLR2E SNRPD2 POTEJ RNASEH2B RPS9 EIF5 MCM7 ARPC4 PDAP1 EIF2S2 NAA50 NDUFS3 KPNA2 HNRNPA1 MANF RRS1 IDH3B GATAD2A CDC42 PSMD8 EIF2A TRMT6 RPLP2 AKR1B1 CTBP1 PRDX2 CALU HSPA14 PPIL1 PFDN6 RPL6 IKZF2 MCM5 GALK1 ARHGDIA RPL11 RPS2 MRPS26 COXFA4 NACA DDX52 KIF2A HK2 UBA1 LGALS9 METAP1 DNAJA2 BANF1 JUP TPI1 TUBB ATXN2L PRPH GNB2 MTHFD2 SF3B2 TUBA3C CEP41 YWHAB VCP HSP90AA1 NARS1 HDAC1 NHERF1 PDIA4 PEBP1 PSMB7 ATAD3A CRBN AARS1 FAM32A TMPO PCNA FKBP4 TUBG1 SRSF3 PHF6 NUB1 CPSF7 G3BP2 PDS5A NDUFV3 NLE1 SUB1 MKI67 PARP1 RPS26 EIF4G1 IDH3A NUDT5 H3-7 JPT2 CDV3 SNRPB2 SERF2 LRPPRC RFC4 SEH1L PSIP1 VASP MRPL11 DNM2 USP14 GTF2I NDUFS1 GOT2 FMNL1 AGPS CCT6A FUBP3 SRRT SEC13 RPL35A NDUFS2 EEF1A2 TCF7 CDK5 TRA2B CAND1 DDX47 CSTF2T RBM14 FAM162A DCXR COPB2 SEC22B DERPC RBMX CRIPT RBM34 BUB3 RNPS1 SMARCC1 TRAPPC3 PHGDH DEK CSTF3 ACOT7 CD3D CDC37 IGF2BP3 RPL21 EXOSC1 ARPC2 PSMB2 EIF3E DSG1 PKM DDX46 PRPF6 RPS5 SRP9 PAM16 MAD2L1 HNRNPH2 CGGBP1 TLN1 COPA SLX9 EEF1G OXSR1 AIP HADHB EIF3B PSPC1 PUF60 PFDN5 RANGAP1 RPS10 HMGCS1 RPLP0 SNRPA PPIB LASP1 DNMT1 GNL3 HNRNPCL3 MAGOH MAPK1 PSMD6 CLTC HDAC2 CAPN1 YWHAQ THOC3 CD2AP SEPTIN2 VPS4A PSMB1 IARS1 ENSA SYNCRIP PSMD9 PNN PNPT1 HNRNPUL2 ACTR3 RBM22 KNOP1 SPTAN1 DDX1 HP1BP3 RAB7A SRSF7 DDX24 NUP153 ILF3 LENG1 SEC61B ABCF2 HNRNPH1 SLC25A3 FARSB RPL34 RPS25 RAE1 STEEP1 YWHAG RPL3L LIG3 MTHFD1L RPS13 EIF1B RPN1 STAU2 NUBP2 TRIM25 DDB1 FYB1 GTF2B FKBP3 PAFAH1B1 POLR2C LARS1 HSD17B4 HADH N4BP2 PSMC1 PPP1CA CAP1 MRPS27 VPS35 YARS1 PSMD4 STAT3 PRPF8 RPS20 MYL12A CDKN2AIP RRP1B STRAP CTPS1 PSMA4 EXOSC4 NSF PRPS1 PABPC4 PRRC2A NDUFA6 BZW1 CALR PRPF19 NDUFS4 G6PD EZR PBDC1 SMC1A TNPO1 LCK EXOSC2 HSDL2 CLTCL1 SELENOH RPL9 LMNB2 DLD POLDIP3 GPS1 KHDRBS1 EIF2S3 SFN APRT EML4 GSTP1 CPSF6 MZB1 RANBP1 TTC4 RAB11A NRDC NOP58 EEF1B2 HMGA1 COPG2 AHSA1 MRPL14 PCLAF AP1B1 HADHA RPL5 SKP1 MRPL2 EWSR1 MRPS23 SLIRP METAP2 EIF3H AP2M1 EMG1 GAR1 MRGBP DHX9 RPF2 SRSF9 DHX33 RPL7 PFN1 PRPF4 PGK1 HSP90AB1 RPL27A HSPA4 MSH2 STAT5B STIP1 CAPRIN1 NONO MBNL1 PPP6C LONP1 MCM4 EIF3G CSTF1 HSPD1 RPS15A RACK1 RPL32 SRP14 PWP1 ACTR1A PINX1 PPP2CB CNOT1 ZC3H15 CLTB YWHAH PSME2 IPO7 ZFR AIFM1 UHRF1 PSMB3 UGGT1 PYCR1 MRPL16 FRG1 CCDC124 HNRNPH3 SETSIP RBM17 PSMD7 RCN1 UBXN1 ACTL6A PFDN2 EIF4B RUVBL1 PSMD2 RPL30 WDR82 POLD1 MSI2 HSPE1 ZAP70 RBM4 WIPF1 ERP44 EIF5A MYH10 CPSF3 MDH1 NHP2 LRRC59 MYH9 RB1 TCEA1 TUBGCP2 FKBP5 RPS7 NOP2 MORF4L2 HELLS CPNE1 CANX PSMA3 DDA1 ACLY H2AX RPN2 CSNK2B DNAJC2 BUD31 AAMP HNRNPL NUP98 WBP11 SND1 DDX17 DIMT1 EIF3J DYNC1I2 NDUFA10 RPS4Y2 SH2D1A SRPRB PSMD1 IDH2 DHX15 ZNF326 TRIR PFKP DNAJC9 KDM1A SRP54 SRFBP1 HSPA1A CDC5L EXOSC5 MATR3 CUL2 ABCF1 RPL10 UPF1 CAPZB NAPA MORF4L1 MRRF CHCHD3 TUBB2A PABPC1 PPA1 ZRANB2 FH RPS4Y1 HNRNPK CDC45 LSM12 GSTO1 EEF1D CCT5 BAG2 CTCF DDX42 ILF2 PSMD3 TPX2 ARF4 GRB2 USP7 RAC2 ATP5F1A EIF4E2 BTF3 VRK1 BCAT1 SRM RPS24 GAPDH SAE1 RPS27L DCTN2 CAPZA2 AASDHPPT LANCL1 SF3B6 ATXN10 PSMC4 POLR2B IKZF3 HNRNPUL1 RBM39 MRPS7 PDCD2 DNAJB11 ECHDC1 RPL18 API5 MCMBP MNAT1 FIP1L1 RPL14 U2AF2 MTHFD1 SEPTIN9 TARDBP TMOD3 NAP1L4 CSTF2 TXNL1 SUGT1 MAT2A MCTS1 FMC1 HSP90B1 DBN1 SEPTIN6 ATIC RPS19 COX6C FLNB MRPS12 WDR48 RBM8A NUP93 UBA2 ATP5F1C CBFB NOLC1 RBM3 CS STRBP NSUN2 EED H1-10 GGCT RUNX1 PGAM1 SHMT2 GNAI2 AFG2A PCNP PRPS2 RCN2 MRTO4 RPS12 CCT7 SART1 NDUFAF3 COPB1 DNAJA3 HNRNPU SRSF5 DNAJC7 PLEKHA2 RPL7A DDX50 MRPL9 CFAP20 SNRPA1 RTF1 HSPA9 ARHGDIB LRRC47 PRDX4 RCC1 ACAT2 KIFC1 NUDT21 NUP50 YWHAE NPM3 HYOU1 DNTT RBIS RNF2 NXF1 RPS11 RBM10 VDAC2 RRP7A ERGIC1 CSTA HNRNPA3 RAP1B NUSAP1 GART RAD23B PSMC3 RPL31 ADH5 CHD4 C11orf98 MRPS28 C9orf78 DPYSL2 FDFT1 RDX CACYBP P4HB RPIA PATZ1 DNAJC10 IK RPS18 RAB8B TCP1 RCC2 CHLSN IQGAP1 CDK6 DARS1 SFPQ RFC2 SRP68 ACAD9 KPNB1 TBL1XR1 EIF6 BYSL PSME1 RRP9 SF3B5 THEMIS SMU1 UMPS FARSA DDX41 MTREX USP5 PSMC5 TPR ENO1 RBBP7 RPL17 CAPZA1 SRP72 CNDP2 JPT1 SET EIF4A1 RPL13 LSM6 NDUFS6 TFAM SMNDC1 HMGB2 RPA1 DRG1 CC2D1A EIF2S1 RAB35 ABCE1 RPS8 ERH TRMT112 MYL6 EIF3I LMNB1 TYMS NUP37 TPM3 ECH1 RNH1 PSME3 SLC25A5 PRKCSH MYL6B RPS15 MARK2 RPA3 RPL38 TIMM50 LSM4 COPE HRNR TARS1 RTCB PSMD11 PPP1CB COX4I1 DDX6 MAP7D3 SLBP CHAF1B DAZAP1 EBNA1BP2 CFL1 RPL36A TXNRD1 GSK3B ADAR SIVA1 SF3A2 EFTUD2 LIMA1 RUVBL2 H4C1 PFKM CCT4 VARS1 ELOB QARS1 RRM1 RPL19 ARF3 EIF4A2 TBCA RPL23 HDGF PSMC6 MYO1G CWC15 AK2 DDX18 KRR1 CHTOP ELAVL1 ANAPC10 PRMT5 SUCLA2 ANXA1 GLIPR2 MYB PRIM2 ZC3HAV1 EIF2B1 PDHA1 TFRC PGAM5 WDR74 CDC73 GNB1L ANP32B YWHAZ CNOT9

Column: 41467_2025_62099_MOESM4_ESM.xlsx-ALV-04-076-01-Gene_Symbol
Genes (942): DNAJB11 TUFM POLR2C RANBP1 RTCB RPL15 RPS3A AASDHPPT FKBP3 ANP32A MAD2L1 STRAP EPRS1 MCM5 COPB1 SERBP1 HAT1 FMC1 SEPTIN6 CCT3 RBMXL2 VPS35 RPS2 ANXA1 ADSL CCT6A STAU1 MYL12A XRCC6 ARPC5 PHF6 PDS5A GNB2 MAP4 HSPA1A RFC2 DDX24 SNRPA1 G3BP1 KNOP1 RRP1B RBMX MSN HSPA6 EIF3B VAT1 FDFT1 RPS4X PCLAF HSD17B10 DNAJA2 SMARCC2 RPS17 SART1 PHB1 NSF EEF1D TKT RAC2 CNOT9 DRG1 RTF1 CDC73 PRPH DDA1 ENY2 JUP MYH14 GLUD2 H1-5 RCN1 MKI67 G6PD PSMD6 SETSIP FMNL1 ZRANB2 FABP5 NOLC1 RPS5 DNAJA3 MCRIP1 HNRNPA3 PKM EED CSNK2A3 EML4 RPL10A EEF1E1 MORF4L1 RBM39 RBM15 RPL19 PEBP1 RPS13 MARS1 ENSA DDX5 TRIM28 MSI2 MRPL14 DSG1 SDHA PBDC1 GALK1 DCXR RCN2 RPL10 MRPS12 PELO MYL4 HNRNPR CALU PSMC2 NAP1L1 DHCR24 NOP10 CSE1L HNRNPUL1 ACSL3 COPB2 ZNF22 RBM3 ACTG1 COPA MDH2 PSPC1 MYO1G PSMB9 RALY CTBP2 VAV1 ILF3 EXOSC6 DIMT1 RPS4Y2 PDCD2 SLX9 TFAM U2AF2 YTHDF2 DYNC1H1 PRPF4 NDUFA10 EXOSC4 RPL30 MCM7 POLR2B SEPTIN7 XRN2 RPS25 ARPC1B HSDL2 CHLSN CDK5 KIF2A HNRNPA0 SMU1 H1-10 PFDN2 PSMC3 PSME3 HADHB ARPC4 SRM ARCN1 CSTA POTEE LRRFIP2 PSMD8 PPIH PPP2R1A EXOSC2 NUMA1 MAT2A IDH3A ME2 EBNA1BP2 PCMT1 RBM10 ATAD3A RPL12 HSPA1L MSH6 ACTR3 CTSD LSM4 HELLS ZNF346 CBX3 IKZF1 NDUFAF2 TAF15 CDK1 SIVA1 SPTBN1 THEMIS MBNL1 ATP5F1B SYNCRIP SRSF3 CASP14 MRPL58 PWP1 PABPC4 VARS1 SRP68 NDUFA7 SSB PSMA7 TOMM34 DHX15 EWSR1 CSTB CTNNBL1 SNRPB NUP50 TCF7 PPP2R2A SRRM2 RPL6 POTEJ MTA2 SMARCA5 RPL23 CCT5 NOP58 ARHGDIB EVL AIFM1 HSP90AA1 RPL18 RPL26 SERF2 NDUFA9 DLD GFM1 RNPS1 FYB1 CCAR2 PPP2CB ZFR MTHFD1L RPL13A DEK COPG2 TUBB2A ATP5PD METAP1 PFKL NUBP2 HMGN5 CAD EZR PPA1 SEPTIN9 SRP72 DDB1 FBL GNAI3 MYH9 NMT1 SMC2 NDUFS6 RPL5 RBM14 CSDE1 SNRNP40 TCERG1 GTF2I H4C1 NRDC KPNA2 CALM2 EXOSC1 RAB11A VBP1 PLRG1 SMC4 RPS4Y1 DDX6 TSLIG2 STOML2 SNRPD3 U2AF1 GMPPB MCM6 RPS8 YWHAZ MATR3 SNRNP200 SMC1A WIPF1 CCT2 MORF4L2 WDR74 HNRNPM AHCY PSMB2 DNAJB1 ALDH18A1 C11orf98 SNU13 PCBP1 PPP6C DSC1 GATAD2A H2BC4 RNH1 WDR82 RANGAP1 CFAP20 ATXN2L SNRPD1 GFPT1 RPL11 DNAJA1 RPS6 IFI16 HNRNPK IK EIF2B1 HNRNPF PUF60 LDHB CRBN PLEKHA2 DNAJC8 SMC3 LARS1 PRPF8 EFTUD2 TCOF1 NSMCE3 DDX18 ERGIC1 UHRF1 MSH2 H3-7 PCNA EIF4E2 TCP1 PRPS2 HNRNPC NOP56 NTPCR PHB2 BANF1 RPL8 ELOB TRIR LRRC47 VPS4A TRMT10C ATP5PO HNRNPH3 ARHGDIA TBL1XR1 BYSL RPSA NUSAP1 RPS20 PSMD11 PSMD2 SLIRP PCNP HRNR RPIA MTHFD1 ARHGEF2 RPS16 TUBA3C EIF4A1 VRK1 CCT4 HNRNPA2B1 TRIP13 NHP2 SRSF9 RPL27A COPS4 SUPT16H DKC1 ABCF2 NOP14 DHX9 RPS28 FLNA IDH3B SARNP EIF2S1 RPS29 C1QBP CDKN2AIP HDAC1 SRPRB BAG2 RBM22 SUB1 FRG1 RPS18 PSMA5 TUBB4A MRPL16 NME1 PAFAH1B1 NUP37 PRMT1 NRAS XPO1 RCC2 PGK1 HP1BP3 CCT7 ACAD9 CS KARS1 GGCT FEN1 RPL32 MAP7D3 SFPQ PTMA FKBP5 LSM8 LCK SCCPDH CLPB PGD HPRT1 LRRC59 MCM3 ECHDC1 TARDBP PSME2 PPP1CC PPT1 UCK2 NUDC TUBB1 IDH2 ACTR1A GRB2 GTF2B CCT8 RACK1 DNAJC9 PRDX6 FBLL1 PSIP1 RPL35 DYNC1I2 TSLIG3B IARS1 RAVER1 SEC13 TUBA1C ARPC2 HNRNPCL3 DDX17 PA2G4 EIF4G1 ACIN1 POLDIP3 TIMM44 RFC3 GSTP1 DNAJC7 THOC3 TUBA1A ACTL6A STMN1 SMNDC1 SRP14 CNP RUVBL1 SLBP SF3B2 EEF1B2 RPL7A NUB1 ACTR2 DNAJC10 GANAB PDAP1 NSUN2 PRPF19 CCDC86 NUP93 PSME1 PRPF6 CPSF1 RUVBL2 SAP18 PRRC2C MRPL11 HSD17B4 RPL28 DERPC SND1 COPG1 RPL3 RPS9 CRIPT HNRNPDL ERP44 JPT1 NAT10 RO60 TRIM21 HK2 CACYBP MRPS7 COPE RPL9 DDX39A RCC1 G3BP2 PDLIM5 RPS23 CAPZA2 RPL3L NOP2 NDUFV3 SUCLG1 HSPD1 PYM1 RBM8A HADH CDK6 HNRNPUL2 AHSA1 CPSF7 RPS15 RPL31 ALDOA SF3B3 GRAP2 GAR1 LDHA RPF2 PSMD9 SLC25A3 OLA1 RBM28 ZC3HAV1 HNRNPAB TPI1 ILF2 EXOSC8 DNAJB6 MRPS23 MYL6B ARGLU1 PSMD1 DSP MRPS26 CAT RDX NPM1 FUBP3 NDUFAF3 EIF4B EMG1 HNRNPA1 HMGB2 PPIB DDX47 EIF2S3 PSMA2 RFC4 NOP16 PARK7 AGPS RPL35A ADAR ARF4 FUBP1 SLC25A4 RARS1 NUP155 ALYREF MTDH PAM16 DPYSL2 ACSL4 SLC3A2 PHF5A HDGF HCFC1 BCLAF1 SET IMPDH2 NDUFS3 YWHAQ SF3B1 PPP1CA CAP1 TPD52L2 RPL27 MAX DDX21 DHX33 RPS11 RAP1GDS1 HSPA8 TRA2B KDM1A CBFB PSMC6 RB1 PFKM PFDN6 CAPN1 HADHA HSP90B1 RPL38 PFN1 LMNB2 RPLP2 ELAVL1 MAGOH AIP KHDRBS1 GRWD1 HNRNPD RBM4 FUS SH2D1A POLR2E AFG2A DDX39B HSPA9 RPS7 RPS14 CAND1 HNRNPL NDUFA6 STAT3 CHTOP CCDC124 RAN STRBP RPS3 CPSF3 ENO1 MRTO4 EIF2A RPL24 ZAP70 PSMA3 PRPS1 PDHA1 SNRPA MCM4 RBBP7 CSNK2B EEF1A2 SKIC8 CLPX SKP1 COX6C CIRBP HMGB3 H2AX WDR5 PSMB1 PRDX2 PHGDH RNF2 RAB7A SAE1 RPL7 RPS15A PIN4 NASP CFL1 EIF3G EIF4A3 GNB1L TUBB SRSF7 RRM1 GART MRGBP DDX3X EIF5B KPNB1 LCP1 EIF4G2 ERH EEF2 NIFK PPIL1 ATP5F1A NUP98 DAZAP1 EIF3I NPM3 STK39 SLC25A6 PDIA6 TPM4 CHAF1B RRP9 APEX1 IPO7 P4HB SHMT2 ZNF207 ANXA5 UMPS TOP1 NIPSNAP1 HSPBP1 MCM2 EIF6 RPL23A FARSA HDAC2 THRAP3 ATP5F1C PABPC1 SEH1L WDR77 NACA RPL17 DCTN2 DDX50 RPL34 RBM34 SART3 EIF2S2 COXFA4 ECH1 IGF2BP3 KRR1 CAPZB RPL14 CAPZA1 PDIA4 TMPO SF3A1 PSMA4 RFC5 PRPF3 SUCLA2 RTRAF RUNX1 COX4I1 NDUFS1 MCTS1 SRSF1 IQGAP1 TARS1 SF1 MAPRE1 HSPE1 DDX52 FARSB MCMBP PINX1 HSPA4 USP39 AKR1B1 PSMG1 YARS1 NUDT21 RSL1D1 TPM3 DDX1 N4BP2 CHCHD3 PPM1G PPP1CB NARS1 MYH10 PSMD4 NUP153 PSMC1 HSP90AB1 STIP1 PRDX4 CTPS1 RPS26 HSPA5 IGBP1 DDX41 SNRPD2 PFKP DLST CTBP1 RPL37A HNRNPU EIF3D RPL36 CPNE1 GLYR1 CUTC LIG3 XPO5 NONO EIF3H BUB3 RPS19 PCBP2 PSMA1 VIM PABPN1 SNW1 RPS21 LMNB1 FASN GMPS SMARCE1 ANP32B HNRNPA1L2 GNAI2 PGAM5 TPX2 RPL18A TRMT112 H1-3 PPM1B PSMD3 ANXA6 POLD3 YWHAG MTHFD2 PRMT5 EIF5A LRPPRC EEF1G WBP11 MYB ADA KHSRP USP7 CGGBP1 RAE1 LLPH ACLY NOL7 DDX23 CAPRIN1 UPF1 MED20 SLC25A5 HCLS1 RPS12 PDHB ABCF1 TUBGCP2 EDF1 PNN SPTAN1 SNRPB2 APOL2 RPS27L RPL21 ARPC3 MRPS28 EIF4E TIMM50 RPL13 RPS24 PSMC5 WTAP H2AZ2 RBBP4 LARP4 SSRP1 NUCLEOLIN DUT EXOSC10 SRP54 USP5 PDS5B WDR1 TUBG1 ETF1 SYNJ2 PSMD7 CDC5L FAM120A HTATSF1 CNBP DECR1 C8orf33 SF3B6 HSPH1 MAPK1 MTREX PSMA6 XRCC5 NXF1 PDIA3 WDR48 PRKDC SRP9 CORO1A RPS10 RPL4 YBX3 SF3A2 EXOSC7 DARS1 YBX1 SH3BGRL RPLP0 YWHAE HSPA14 NAP1L4 PTBP1 POLD1 PRDX3 SRPK1 SDHB MACROH2A1 NDUFV1 CDC45 BUD31 SLTM UBXN1 SRSF6 PAICS YWHAB WAS HNRNPH1 ABCE1 NAA50 CALR CLTC RPL36A MYL6 RPP30 PARP1 EIF4H RBM17 VCP GAPDH PSMC4

Column: 41467_2025_62099_MOESM4_ESM.xlsx-ALV-05-139-02-Gene_Symbol
Genes (1257): PPP6C H2AZ2 LIMA1 ACADM PRPF6 ABCE1 GFM1 PSMB6 DYNLL2 SRSF3 PGAM1 RPLP2 ADRM1 LMNB2 TOMM34 CC2D1A CDC37 SLC25A4 PDCD2 MSH6 FBLL1 UHRF1 MTREX SRP68 SEC61B NIPSNAP1 EIF1B GARS1 RPS3 HNRNPM HELLS PSMD3 RPLP0 ERGIC1 RBM10 TIMM44 RPS26 ATIC EXOSC7 HMGA1 ARHGEF2 SLIRP PRPF3 PPIB HNRNPUL2 RPS19 PPIH NAP1L1 SARNP TAF15 HDAC2 PRPS1 PSMD6 FARSB HSD17B10 RPL38 PNPT1 WBP11 MRPL18 FH HMGCS1 COPB2 NME1 PARK7 PRMT5 RAB2A MAPRE1 COX4I1 LDHA ARPC4 RAD21 ACSL3 PPIAL4C DLST PDIA3 RNPS1 GSK3B LASP1 PDIA6 DNAJC9 VDAC2 GAR1 SKIC8 TOP1 CPNE3 ZAP70 POLDIP3 NDUFS3 LARP1 AAMP DNAJC7 DCXR ATP5F1C COPS4 CLTA PSMA5 ETF1 TPI1 SEPTIN9 RPL30 SLX9 PCNP AP1B1 PELO CBFB FIP1L1 CPSF3 PCBP1 RBM25 RPS4X ANXA1 RPAP3 NPM1 EMG1 MCM4 PSMC3 RPS12 HCFC1 ARCN1 SRPRB AP2M1 USP39 COPA SMARCA1 NDUFS1 FASN DCAF7 PFKL MTA2 RPSA RPN1 EEF1A2 RBM28 PTMA PA2G4 CBX5 NIP7 UBE2V2 CRKL YWHAZ COPE EXOSC8 PHGDH LSM7 PRMT1 COX6C DHX9 MCM7 RPL26 LRPPRC NDUFAF2 DNAJA2 LRRFIP2 HARS2 CDK5 BAG2 NTPCR DNTT CCT6A IPO5 AIP RBM17 NOP58 TFRC LUC7L3 CSTF2 PDLIM5 SNU13 NUP93 DBN1 SRP54 PSMD4 RBBP7 VDAC1 EIF2B1 MBNL1 SF3B5 RPL27 CMTR1 HSPA4 UCK2 PSMD12 EVL SNRPB2 MRPS26 CWC15 SMARCE1 MTDH GMPPA HK2 VRK1 CAT CHD4 TRA2B MYL4 ACTR1A HSPBP1 PRPF8 GSTP1 CSNK2A3 TCOF1 RBM22 RBBP4 TUBB1 SF3A2 RPS4Y2 RPS18 SART1 SF3B3 VPS4A HSP90AB1 CAPRIN1 EIF3G TCF7 RPS27L PSME3 CFL1 GNAI3 CRBN PCNA EEF1E1 PDAP1 PEBP1 ARF4 RPS5 MAX MARS1 TRA2A CHAF1B DUT SUB1 MTHFD1 RAB35 CD3E CDK1 ALDOA RARS1 NUSAP1 MRPL11 DDX39A ERP44 PSMC1 NAGK MORF4L2 PITPNB PLRG1 DPYSL2 RPS11 GRAP2 BDH1 MAT2B EFTUD2 YWHAG ARPC3 PABPN1 CUL2 MCM2 MYCBP RALY GANAB SSB ANXA6 EIF2S2 HSPA9 PPT1 UPF1 HSP90B1 ABCF1 PHB1 RPL17 COX5B RNF2 CLTC RDX CHCHD3 PRPF31 NPM3 CDC73 VIM NAT10 RANBP3 AIMP1 PSMA2 CHLSN MLEC SERF2 NXF1 PSMC4 POLDIP2 EIF3E RO60 FAM120A RPS14 IGBP1 SART3 GCN1 CDC40 STOML2 DNAJB6 RPS4Y1 EXOSC5 RCC2 SFPQ SRSF9 ECH1 SERBP1 NUCLEOLIN MRPL58 SEPTIN7 KNOP1 RTRAF MCTS1 PPP2R2A TCEA1 PSMA4 ADSL LANCL1 LSM2 RPS16 MAPK1 ATP6V1A PSMB9 GPS1 NUDT5 COPB1 DSC1 NSF PAK2 N4BP2 ADA ALDH18A1 GMDS HNRNPA1L2 API5 NHP2 PRRC2C HNRNPA2B1 EXOSC9 HNRNPR HSPE1 SDHA CCT7 DDX6 DHX33 PRDX4 DDOST CACYBP ACAD9 SETSIP MCM5 DDB1 PSIP1 EIF3F SNRPD2 DDX5 LRRC47 VCP MCM3 COXFA4 DECR1 MANF SUCLA2 KIF2A GDI2 PSMD9 RPS23 MRPS23 KHDRBS1 SRP9 PARP1 PRKDC HADHA EXOSC2 SRM LAP3 PSMD10 POLR2H MYH9 CPSF7 RAN DDX3X FMC1 UGGT1 ANXA5 PSMA3 RFC2 CASP14 DDX50 RNH1 SF1 ELOB FUBP1 HAT1 LDHB RAB14 NARS1 PWP1 EIF5A LSM12 HSDL2 NDUFS2 SF3B6 ERH XRCC6 CTSD GTF2B TCP1 RAE1 CCT5 SKP1 H2AX HCLS1 SYNCRIP UMPS RUVBL2 NIFK RBM23 RACK1 CCT4 GRSF1 SRSF1 CCT2 THOC3 USP7 RRM1 MTA1 CNOT9 TRIM25 PSMB1 HNRNPA0 CALR SMC3 STK39 HINT1 GLUD2 EIF3B EIF4E PYCR2 TXNL1 PRDX6 PRPF4 RTF2 TDP2 CHTOP ZBED3 HNRNPUL1 TXNRD1 DNAJC8 RCN1 CTBP1 HYOU1 FUS RPL9 RPA3 LCP2 SRPK1 TIMM50 KDM1A RPS6 SHMT2 NDUFA7 RPRD1B FLNA DDX18 IKZF3 RPL10 HADHB COPS5 UBE2NL RPF2 LIG3 DERPC RTCB TRMT6 EWSR1 DCTN2 MYL6B MRPL21 YBX3 CAPZB C1QBP IPO7 VPS26A MRPL43 DNAJA1 GRWD1 TOP2B DDX21 DYNC1I2 NOMO1 MBD3 TKT RAVER1 PSMD7 FXR1 NHERF1 ACOT7 EEF1B2 PSMA1 EEF1G LSM6 POLD2 RAP1B HSD17B4 POLRMT DRG1 ST13 PFN1 POLD3 RANGAP1 SNRNP40 RAB7A PTBP1 PATZ1 ARHGDIA TPM3 KARS1 RPL23 PCLAF PSPC1 MRPL2 MRPS12 STAT3 PSMB7 ZC3H11A RPS15A AARS1 SLC3A2 G3BP1 DHPS RPS10 RPL6 ATAD3A TUBB4A APMAP H4C1 SDHB MACROH2A1 POLD1 MATR3 ITGA4 RPL28 FMNL1 DNAJC2 PSMB2 FRG1 FLNC MCMBP NDUFAF3 CBX3 EIF2AK2 EEF1D PSMC5 ZRANB2 C9orf78 RPL24 PLPBP EIF4G2 RPS2 DLD CWF19L1 DDX17 HNRNPL PKM RPIA THRAP3 FLNB PRPH GART ADH5 CAPN1 SMARCC1 FKBP4 NUP155 PPA1 HP1BP3 PDIA4 DHX15 METAP1 TPX2 AASDHPPT ARPC2 STAU1 TUBGCP2 WDR18 PGK1 RBM39 DARS1 PFKM MYB CKAP5 HNRNPA3 EXOSC10 ACAA1 PFDN5 NDUFA9 NUP50 SRSF7 CD99 HNRNPU HNRNPH3 HNRNPDL C8orf33 SEPTIN2 CSE1L MPHOSPH6 RPL36A PPM1G DSG1 HSPH1 PRPS2 BCL11B MCM6 DDX46 NOP10 EIF6 SLBP WDR11 SUGP1 NAA15 CNP PNN CSNK2B UBE2O UCHL5 GTPBP1 SEPTIN6 NUB1 HNRNPK SARS1 C11orf98 RPL13A TRIR GTF2F2 UBA2 HMGB1 MED20 IKZF1 STRAP WDR74 SMC2 EIF3I SUGT1 MRPS27 EIF3D SNRPA1 H1-3 SMNDC1 APEX1 LENG1 CSTB RCC1 LCK CNDP2 ARPP19 EEF2 SAE1 IK SMG9 NUP153 SF3B4 RAC2 DDX1 ACIN1 HSP90AA1 CLPX PDS5B ZC3HAV1 MRGBP ACAT2 GLUD1 EIF3M TTC1 WDR5 PABPC1 RFC5 MTHFD1L PABPC4 DNMT1 CTNNBL1 ME2 SYNJ2 FARSA UNG NELFE DDX52 PHF6 TCERG1 DSP RPL12 CDKN2AIP VPS35 PDCD6 TSLIG2 TRMT112 VASP YTHDF2 HNRNPH2 NOLC1 PHF5A COPG2 PAK1IP1 MTHFD2 PSME1 LMNB1 VBP1 RPL14 GSR CGGBP1 SAP18 IMPDH2 DKC1 ILF2 KPNB1 DDX41 TRIM21 SRSF5 MRTO4 PSMA7 P4HB GOT2 SUPT16H SUCLG1 NUFIP2 FUBP3 IARS1 DIMT1 CLTCL1 MAP4 HSPA5 PUF60 USP11 MRPL23 LRRFIP1 EMD TPD52L2 XPO5 EXOSC1 UBA1 RBM34 TBCA SRRM2 OAT RPL21 COPS3 SNRPB TUBG1 RPS24 LSM4 TMPO CYCS BUB3 HSPA1A NUMA1 PSMD2 LYAR ACTR2 BTF3 GRB2 TPM4 FBL GLYR1 ARHGDIB ATP6V1B2 SRRT CAP1 RPL34 EIF2B3 SAFB2 MRPL19 MYO1G PPM1A CD2AP H3-7 RPL13 MRPL14 METAP2 CALU CPSF6 LSM14A DAZAP1 VARS1 G3BP2 ASCC1 GFPT1 SMU1 RPL27A HPRT1 MSI2 PAM16 STRBP ATP5PD PFDN6 WTAP ENO1 NONO NSMCE3 ZFP91 IDH3A ARPC5 DNAJA3 SEH1L NOP2 USP14 WIPF1 GAPDH CALM2 TALDO1 DDX23 POLR2B CD3D NDUFV3 HMGN5 TUBB NDUFA10 TUFM EIF3J HMGB3 NSUN2 HBS1L RPS20 DENR PTGES3 PBK WDR82 AIFM1 SET PDS5A CAND1 HNRNPA1 HNRNPCL3 GMPPB SNRNP200 NRDC DNAJC10 MKI67 LSM8 POLR2E ACTN4 PIN4 HSPA8 FABP5 RB1 PDHB AKR1B1 CTPS1 NUP37 RPL15 VAV1 EXOSC6 IKZF2 BCLAF1 ZNF22 ATP5F1B YWHAB RBM8A PSMC6 JUP WDR48 MDH1 VAT1 H1-10 RPS28 CDK6 CSTF2T MYH14 GPI ELAVL1 PPP1CB XRCC5 MSH2 EIF3CL CSTF3 ADAR GATAD2A LRRC59 RFC4 SNRNP70 RPL11 NUDC GNAI2 IFI16 SND1 NAP1L4 VDAC3 DNAJB11 NDUFS6 U2AF1 EXOSC4 PCMT1 TLN1 U2AF2 MCRIP1 DOCK2 FAM162A HMGB2 CUTC SIVA1 BYSL HNRNPH1 CCDC86 RSL1D1 BSG DDX51 LARS1 HSPA6 SLC25A3 KRR1 CNBP PPM1B DSTN ACLY FAM32A SF3B1 NOL7 DDX19B ZNF326 RPS15 RBM4 PSMB3 CCDC124 POLR2C EED SF3B2 RPL35A DDX39B DDX24 EIF1AY CCT3 MZB1 HTATSF1 PSMA6 PPIL4 HSPA14 PRKRA SRP14 KHSRP MORF4L1 HRNR TARS1 PRPF19 PGAM5 HNRNPF IQGAP1 RPL7 BANF1 RPL8 THYN1 RBM3 GLRX3 RPN2 RPS3A RPS13 EML4 EBNA1BP2 LARP4 SMC4 ARGLU1 CDC42 TPM1 BUD31 UBTF JPT2 RPS29 GALK1 DDA1 RAB5C BZW1 RPL36 NDUFV1 FKBP5 PDCL3 SF3A1 OLA1 MRPS10 PGD STAT5B EPRS1 PYM1 RPL18 RPS7 SSRP1 GSTO1 HNRNPC PSMC2 TBC1D5 MAGOH PPP4C SNRPD3 YWHAQ RBM14 RPL35 H1-5 RPS21 HNRNPAB RBM15 PPIL1 SNW1 HDAC1 RPS9 GMPS SRP72 TSLIG3B MRPL16 SSBP1 ILF3 ELOC SEC23B EIF4A2 GTF2F1 CCAR2 PAICS NDUFA8 EIF4A3 RBBP5 MRPL27 IDH2 NAPA FYB1 JPT1 GLO1 PFDN2 THEMIS IGF2BP3 PRRC2A CWC27 GNL3 GNB2 KPNA2 EIF4A1 TNPO1 LLPH MSN RPL3 EFHD2 TMOD3 ALYREF TPR EIF5B CDK11A SNRPD1 TMX1 YARS1 PRDX3 CSTA OXSR1 TRIM28 DEK FOCAD POTEE NOP56 H2BC4 RRS1 MRPS28 PFKP RPP30 MAD2L1 TUBA1A RPL32 TARDBP SEC13 F5 RPL10A ACTG1 XPO1 CAPZA2 ATXN2L SCCPDH EIF2A QARS1 RRM2 CPSF1 FDFT1 PSMD8 WDR1 NCOA5 RBMXL2 STMN1 CPNE1 ACSL4 TPD52 COPG1 NDUFS5 RPL3L RFC3 MAT2A USP5 NRAS CS PHB2 RPS17 EIF4E2 TRMT10C MYH10 FKBP3 RPS8 PRDX2 RAD23B UBXN1 EIF3H PPP2R1A UBAP2L RHOA SMC1A ENY2 CLPB MRPS18B RRP9 HDGF GDI1 HSPD1 DDX47 NAA50 CCT8 RRP1B CDC5L TUBA1C HSPA1L ZNF207 RPL31 SMARCA5 EIF4H EIF4B PSMD1 FEN1 EIF5 ABCF2 SPTAN1 RPL19 TUBB2A ACYP1 SPTBN1 PSMD11 ZFR RBMX CORO1A STIP1 STEEP1 MYL6 TBL1XR1 RCN2 SNRPA NOP14 NMT1 AGPS DHCR24 ESYT2 NOP16 PNP HADH PPP2CB NUBP2 TBCB CIRBP RPL4 NUP98 MYL12A RTF1 ACTL6A CFAP20 WAS ARPC1B DCTPP1 SLTM KIF22 GNB1L EIF2S3 SF3A3 CANX XRN2 ANP32A DYNC1H1 TIPRL MAP7D3 TFAM RANBP1 EZR TUBA3C MRPS7 DBNL CAPZA1 PSME2 SEPTIN1 ENSA AHCY WDR77 SH3BGRL DNAJB1 LCP1 CMSS1 PSMB5 RUNX1 YWHAE RAP1GDS1 PBDC1 EIF4G1 ZNF346 ACTR3 MDH2 ATP5PO POTEJ APOL2 SMARCC2 ANP32B CRIPT EIF2S1 HNRNPD RAB11A TRIP13 EPB41L2 PINX1 LETM1 SH2D1A RPL23A GTF2I PDHA1 G6PD AHSA1 PRKCSH NUDT21 ECHDC1 RPL7A SLC25A6 AFG2A PPP1CA PCBP2 PTBP3 PSMG1 HK1 NACA RNMT SLC25A5 NAMPT LGALS9 SRSF6 EDF1 NDUFA6 GSPT1 ATP5F1A NASP YBX1 CTBP2 SNRPF IDH3B RPL5 CSDE1 RPL18A LONP1 DGKA RUVBL1 PLEKHA2 ARF5 CDC45 RPS25 CAD RPL37A PAFAH1B1

Column: 41467_2025_62099_MOESM4_ESM.xlsx-ALV-05-151-02-Gene_Symbol
Genes (929): RPL6 RPL35A LMNB2 KHSRP H4C1 GMPPB XRCC5 COX6C RPL17 MORF4L1 RNF2 TRA2B RPS18 RPL4 EIF3D FEN1 PCMT1 PDS5B DDX24 RPL23 SRSF7 IARS1 PSMC4 TUBB CSNK2B SRP68 COPB2 EIF4A1 NTPCR EZR RPL13 LSM8 ATP5F1A CDK6 HSPA1L MATR3 ADSL HMGN5 BYSL RPS6 TUBB4A RPL10 IPO7 NDUFAF3 MARS1 HNRNPUL2 BAG2 HNRNPR CCAR2 GRWD1 HNRNPF TCOF1 TRIM21 SPTBN1 PRPF4 SEPTIN6 CLPX WDR5 ZRANB2 EIF5A IDH3A ENSA SMC3 RPS4Y1 RPLP2 BCLAF1 NSF PSMD3 ILF2 HSPE1 CGGBP1 PPP1CA PRPF8 GLYR1 HNRNPAB CPSF3 RBMX MACROH2A1 MORF4L2 DHX33 RFC3 NRDC SMARCE1 EXOSC2 KPNA2 RPL30 PDS5A FLNA PYM1 MRPL11 MYL6 CRIPT TUBB2A RPL31 ERP44 RCN2 RPS4X DNAJA3 PLRG1 HCFC1 PPM1B GNAI3 RRP9 ARHGDIB ARPC1B RPS25 G3BP2 RACK1 RFC5 EXOSC1 N4BP2 TIMM44 PSMD8 FMNL1 USP5 PSMA5 MYO1G SUPT16H EIF3I MTHFD2 DHCR24 METAP1 PSIP1 RPF2 EWSR1 ATP5F1C RPS19 THEMIS ECHDC1 WDR82 DSG1 SYNCRIP PHF6 RPL38 PTBP1 RARS1 CSTB EIF3H HNRNPA0 NAT10 SEC13 STOML2 RUVBL2 IK CTNNBL1 PAM16 EVL HNRNPK EIF4E PIN4 SLC25A5 NMT1 IKZF1 WDR1 LARP4 HSPA5 EIF4E2 SND1 ACTR2 WDR48 C8orf33 SNRNP40 POTEJ SRPK1 ACSL4 HSPA1A NPM1 MRPS28 ARHGDIA RBM34 BANF1 RPS15A PHGDH ARF4 HNRNPD DNAJC9 RPL18A NSUN2 TRIR PPIH U2AF1 CACYBP SNRPB2 PSMA4 SET RTCB NPM3 PABPC4 PPP2R2A RPIA H3-7 PPM1G HNRNPC TSLIG3B RPL24 RPL5 RCC2 SAE1 MSH2 RBM8A EXOSC4 PNN RDX RPL36 MSI2 AHCY CTSD PSMC1 HNRNPCL3 MTREX GNB1L MCM5 SRRM2 SEPTIN9 CUTC RNPS1 DNAJC8 RANGAP1 SYNJ2 PHB2 TBL1XR1 POLDIP3 STRAP VBP1 HSPA4 COXFA4 NIFK NDUFA6 VARS1 NOP56 TRMT112 NUP155 ACTL6A EIF4H RPS26 MAP4 PPP2CB DNAJB11 CFL1 EXOSC6 PGK1 SRSF6 KIF2A PRDX6 ANP32B EIF4G2 BUB3 CHAF1B PRKDC RBM4 SH3BGRL DARS1 XPO5 RPL7 SRP54 GTF2I CCT4 CAPZA1 PA2G4 HSP90AB1 H1-10 EIF4A3 PGD PWP1 DDX47 CDC5L AKR1B1 TRMT10C NDUFV1 ACTR3 MRPS7 COPA MAPK1 RPL3 CHCHD3 C11orf98 PDIA4 TARS1 JUP MYB RPS4Y2 COPG1 LSM4 PRDX4 CLTC CHTOP MYL6B PRRC2C HMGB2 RBM15 FYB1 PHF5A HMGB3 VPS35 PRPS2 SNRPA STRBP SNRPD1 RPL23A TPD52L2 RPL11 CAP1 NDUFS6 PFKM SUB1 EEF2 SMC2 EEF1D CCDC124 DCTN2 LRRFIP2 SRP9 MCRIP1 RPL26 TSLIG2 RAB7A RAE1 C1QBP PFKL ANP32A MCTS1 DSP XRN2 LCK NME1 NUMA1 IDH3B MRTO4 HSP90B1 JPT1 NASP NDUFAF2 NUP93 UHRF1 SDHB DEK HSP90AA1 MRPS12 ADA MYL12A DNAJC10 LDHA POLR2E DECR1 PSMC2 SUCLA2 POLD1 HSPA9 AFG2A MAT2A ABCE1 PSMC5 PFDN2 ZFR MRPL14 GNB2 SF3B3 USP39 GAR1 VRK1 EPRS1 RFC4 CALU PDIA3 DDX41 CCT7 FKBP5 DDX5 RPL15 DNAJC7 TMPO YWHAQ SLC25A6 CAPZB SEPTIN7 ATP5PO ALDOA H1-5 IQGAP1 PPP6C PKM EXOSC8 RBM3 ERGIC1 PSMB2 SMARCA5 MRPS23 STAU1 DKC1 TCP1 ACLY YBX3 ENY2 PSMC6 TOP1 EDF1 NDUFA10 RPS11 RPL12 RPS16 GRB2 DERPC H2AZ2 HSDL2 STAT3 PFN1 MYH10 CNP HADHB LIG3 GSTP1 CSNK2A3 CSDE1 GATAD2A PDIA6 VAT1 ILF3 SNRPA1 RPL37A NDUFA7 EFTUD2 NUP98 ECH1 NOP14 AGPS NDUFV3 H2BC4 DPYSL2 RBMXL2 SSB FASN CPNE1 DDX39A NDUFS3 TUBA3C GAPDH RPL8 POTEE NOP10 RBM28 MCM6 RPS20 CNOT9 WBP11 DLD LMNB1 DDX52 DRG1 LARS1 UBXN1 ELOB DNAJB6 SRP14 RPS15 PSMA7 PDLIM5 SMU1 SPTAN1 HRNR TUBB1 SKP1 NOP2 NOP16 HDAC2 RPS14 STK39 DDA1 YWHAE RUNX1 ZNF22 RPS21 YWHAZ MTHFD1 RAVER1 UCK2 RPS3A CSTA PRPF19 MKI67 HNRNPM RPL18 FARSA NUCLEOLIN KNOP1 SRSF1 GMPS CDC45 RBM39 RPL19 ETF1 PSMB1 RPS7 SART1 FABP5 HSPA14 IDH2 SF3B2 EEF1E1 EMG1 KRR1 DSC1 LRRC47 RBM22 ZAP70 PARK7 DDB1 GFM1 EXOSC10 HSPBP1 DHX9 DDX3X HSPA8 NAA50 RPL14 HPRT1 MRPS26 CBX3 RB1 EIF3B ATAD3A CAT RPS3 PAFAH1B1 DDX17 PELO RALY RAN TCF7 SLIRP RPLP0 HNRNPH1 RPL35 MDH2 RBBP7 TKT RPS23 RUVBL1 SHMT2 SMC4 SARNP SAP18 RPL32 SMARCC2 PDAP1 COPB1 POLD3 EIF2B1 ANXA6 MSH6 EIF2A DDX18 TPI1 FUBP1 NUDT21 PPA1 NUP50 RPS28 DUT PTMA BUD31 COPG2 SNRPD3 FAM120A SLC3A2 SFPQ SNU13 HSPD1 DDX23 NARS1 SF3A1 CASP14 PABPN1 GFPT1 U2AF2 FMC1 CDK1 PCBP1 FRG1 EIF4G1 MCM3 RRP1B WAS PSME3 ERH MAGOH RRM1 VCP HNRNPA1L2 ZNF207 DDX21 DAZAP1 RPS10 PUF60 RPL27A EEF1B2 ALYREF RSL1D1 NXF1 GALK1 HADHA RPL9 RAP1GDS1 YARS1 RPL3L ARPC4 YWHAB EEF1G P4HB NUDC NUP37 TRIP13 SNW1 MSN COPE ATP5F1B CNBP SF3A2 HDAC1 CAD CAPRIN1 YTHDF2 PPP2R1A RPS27L MYH14 KDM1A KARS1 EIF2S2 CPSF7 DCXR PSMC3 RO60 MBNL1 XPO1 SLX9 GANAB RPS29 MAD2L1 RPL13A ENO1 ANXA5 SLC25A3 CFAP20 PCNP STMN1 ACTG1 HNRNPA2B1 FBL ARHGEF2 ARPC2 SDHA RPL10A TUBA1C ANXA1 CTBP2 DNAJA2 MCMBP GTF2B RAB11A CCT5 RPS17 CTBP1 SLBP HSPH1 SLTM RBM14 ABCF2 KHDRBS1 HTATSF1 PCLAF HK2 DYNC1H1 G6PD PBDC1 PINX1 SERBP1 SUCLG1 NRAS RAC2 RTRAF NSMCE3 PSMG1 RPS13 GRAP2 HSD17B4 TUBA1A RPL34 MTDH TUBGCP2 PRDX3 EIF5B PSMD4 H1-3 PRPH PSME2 NUB1 PABPC1 GART OLA1 GLUD2 EIF2S1 ARCN1 LRPPRC RFC2 ADAR CTPS1 RBBP4 NDUFA9 NUBP2 DYNC1I2 SMNDC1 IFI16 CS PARP1 EBNA1BP2 ARPC5 SNRPD2 MRPL16 ME2 YWHAG LLPH RPS5 RPL36A PSMD2 HADH RTF1 IGF2BP3 USP7 TRIM28 VIM NUSAP1 PSME1 LCP1 RPS12 TCERG1 PRDX2 CAPN1 KPNB1 CCT3 NOL7 SRSF3 HNRNPUL1 CCDC86 HNRNPU ALDH18A1 TPX2 RANBP1 DLST CDK5 VAV1 TUBG1 WDR74 PSMD1 HNRNPL PDHB TOMM34 WDR77 FBLL1 H2AX DDX50 SSRP1 CDKN2AIP ARGLU1 TARDBP ACIN1 SH2D1A PPT1 FDFT1 HNRNPA3 RPL7A PEBP1 PCNA EEF1A2 UPF1 ACAD9 SERF2 PSMA1 CIRBP NDUFS1 PPP1CB TAF15 MTA2 TUFM MYH9 SRSF9 NONO HDGF GNAI2 VPS4A PHB1 CSE1L NOLC1 HAT1 PDCD2 SNRNP200 THOC3 SF3B1 MED20 ACTR1A HNRNPDL XRCC6 RPS24 MTHFD1L EIF6 FKBP3 YBX1 FUS POLR2B NAP1L4 MCM2 PRMT5 SIVA1 SETSIP NIPSNAP1 COX4I1 MAX MAP7D3 SNRPB NOP58 TPM4 HELLS SRM WIPF1 DDX6 IGBP1 RBM17 ATXN2L CAND1 EXOSC7 CCT6A TIMM50 PPIL1 FUBP3 DDX39B MRGBP HNRNPA1 CORO1A TPM3 CBFB SKIC8 DHX15 PGAM5 DNAJB1 EML4 CHLSN RBM10 STIP1 ELAVL1 SMC1A HP1BP3 RCC1 HSD17B10 DIMT1 PSMA6 RPP30 PSMD6 SRP72 NACA PSMA3 IMPDH2 RPSA CPSF1 CCT2 MRPL58 POLR2C PFKP ZC3HAV1 G3BP1 NHP2 PSMD7 MCM4 SLC25A4 PRPS1 PSMD11 AIFM1 PRPF6 SART3 EED RPS2 RPS8 ZNF346 TFAM CRBN PSPC1 APEX1 SEH1L DDX1 NAP1L1 RPS9 CCT8 PAICS APOL2 ACSL3 ABCF1 RNH1 CLPB EIF2S3 AIP PDHA1 CDC73 SCCPDH LRRC59 ARPC3 LDHB SF1 FARSB PCBP2 MYL4 PRPF3 AHSA1 HSPA6 MCM7 SF3B6 PRMT1 PSMD9 THRAP3 COPS4 SRPRB CAPZA2 AASDHPPT RPL21 PPIB NUP153 RPL27 PLEKHA2 DNAJA1 UMPS CALR RPL28 CALM2
